Paper: PMC4414404
Gene lists read by software from the paper's tables and supplementary files (Rummagene). Names were converted to human gene symbols, whatever the organism studied; row order is not kept.

Column: v1.xml-Table_2-Protein_name
Genes (14): ABT1 CAVIN1 CREG1 DDB1 DNTTIP2 HP JUN NPM1 PHB1 RFC1 SAP18 TBP TOP2A TRIM28
